Paper: PMC5095152
Source: Rummagene, which extracts columns of genes from supplementary tables. Genes are given as human symbols even where the study used another organism, and not in the table's order.

Column: FEB4-6-1155-s001.docx-0-Target_name
Caption: Fig. S1. Quantitation of proximal and distal gene expression at mRNA level by qRT‐PCR in stomach cancer cell lines (AGS, MKN‐28, KATOIII, SNU‐216, and SNU‐638) and noncancer cell lines (HDF and HEK‐293). Fig. S2. Methylation status of read‐through fusion and distal gene promoter assessed of PHOSPHO2‐KLHL23. Table S1. PCR primers for qRT‐PCR. Table S2. Candidate read‐through transcriptions screened from gastric cancer  Click here for additional data file
Genes (9): ARHGAP8 C18orf32 KLHL23 PHOSPHO2 PHOSPHO2-KLHL23 PRR5 PRR5-ARHGAP8 RPL17 RPL17-C18orf32

Column: FEB4-6-1155-s001.docx-1-Proximal_gene
Genes (14): AKAP17A CCDC148 DMC1 NAF1 NEGR1 NPM1 PIK3C2B PRKCB RS1 SH3RF2 SIX3 SMIM23 TMEM216 UNC5C

Column: FEB4-6-1155-s001.docx-1-Distal_gene
Genes (13): ASMT BTNL9 FBXW11 FCMR INTS5 MGAT3 NPIPB7 PKP4 PPEF1 PPP2R2B STPG2 TLL1 ZBTB5

Column: FEB4-6-1155-s001.docx-2-Proximal_gene
Genes (63): ANKHD1 ARMCX5 ARPC4 BCL2L2 BIVM BORCS8 CCDC169 CHURC1 CKLF COMMD3 CORO7 CYP3A7 DNAJC25 EPPIN ERCC6 FAM47E FPGT FXYD6 GIMAP1 HSPE1 INS IQCJ ISY1 JMJD7 KLRC4 LY75 MAGEA10 MICOS10 MSANTD3 NDUFC2 NEDD8 NME1 NT5C1B PALM2AKAP2 PEDS1 PHOSPHO2 PMF1 POC1B PPAN PRR5 PTGES3L RBAK RBM14 RNF103 RPL17 RPL36A RPS10 SAA2 STIMATE STON1 SYNJ2BP TGIF2 TIPE2 TLCD4 TMED7 TNFSF12 TRIM39 TRIM6 TVP23C URGCP ZHX1 ZNF559 ZNF816

Column: FEB4-6-1155-s001.docx-2-Distal_gene
Genes (63): AARSD1 AP3S2 ARHGAP8 BGLAP BMI1 C18orf32 CD302 CDRT4 CHMP3 CMTM1 CORT COX16 EIF4EBP3 ERCC5 FNTB FXYD2 GALNT4 GIMAP5 GNG10 GPRASP2 GTF2A1L HNRNPH2 IGF2 KCTD14 KLHL23 KLRK1 LUC7L2 MDP1 MEF2B MOB4 MRPS24 MTHFS MUSTN1 NBL1 NME2 NUDT3 P2RY11 PABPN1 PALM2AKAP2 PAM16 PGBD3 PLA2G4B RAB43 RAB5IF RBM4 RDH14 RPP21 RWDD3 SAA4 SCHIP1 SCNM1 SGK3 SOHLH2 STBD1 TICAM2 TMEFF1 TNFSF13 TNNI3K TRIM34 TTLL3 UBE2V1 WFDC6 ZNF177
